Gene lists read by software from the paper's tables and supplementary files (Rummagene). Names were converted to human gene symbols, whatever the organism studied; row order is not kept.

Genes (7): GAPDH, IFI6, IL10, ISG15, MX1, OAS1, PPIA
Column: 1984-3143-ar-21-2-e20230144.nxml-Table_1-Target

Paper: PMC11253781
